Gene lists read by software from the paper's tables and supplementary files (Rummagene). Names were converted to human gene symbols, whatever the organism studied; row order is not kept.

Genes (23): RRBP1, KSR1, GCM2, KIRREL3, HERC4, MAST1, PHF21A, SPAG9, KMT2A, PDE4DIP, DCAF4L2, BRCA1, KIAA1549L, CTSA, TCF20, PAK6, NOP53, ZNF804A, ZNF622, MBD5, SACK1G, HUWE1, LATS1
Column: bi3c00096_si_005.xlsx-A_Phage_display_results-Unnamed_2

Genes (12): MAST1, NOP53, SACK1G, RRBP1, PHF21A, LATS1, KIAA1549L, PAK6, GCM2, KIRREL3, ZNF804A, ZNF622
Column: bi3c00096_si_005.xlsx-B_Annotated_peptides-Unnamed_2

Genes (5): PAK6, NOP53, LATS1, ZNF804A, KIRREL3
Column: bi3c00096_si_005.xlsx-C_Ligands_with_shared_GO_terms-Unnamed_2

Genes (133): PDCD6IP, SECTM1, INSL6, CREB3L1, RTP1, A2ML1, KIAA0586, CACNG2, USF3, ZNF804A, ZBTB41, RUNX2, KIAA1549L, SQOR, DTX2, PRR23E, TBX4, FBXO21, PHF21A, ULK1, SPEN, HIF1AN, POLD2, CGNL1, CSH1, MISP, IRF1, C2orf78, PKP4, DNAJC2, RFWD3, RASGRP4, HBP1, ACR, NR4A1, GH1, PTPN4, ZMAT1, PIK3C2A, SKAP1, ZC3H14, ATAT1, PPP1R16A, LRCH4, PRDX3, QSER1, LRIG2, USP47, FMR1NB, THSD1, ZNF622, ANK2, PRR30, TTN, NFE2L2, CFAP126, NACC2, STEAP3, POPDC3, ATAD5, KIRREL3, ACVR1, MYOM2, MALRD1, YAP1, RBSN, TNXB, SYMPK, RORA, BOC, GCM2, MUC3A, ZHX3, RAPH1, AP3B2, LARP4, R3HDM1, TFAP2D, POLR2A, N4BP2, FAM135A, NEUROD4, ZNF474, EPPK1, ANGPT4, PRKG2, TRIM24, PPP1R9A, TNR, ARNT2, TJP1, DENND2B, CDC27, TULP4, MUC5B, ZDHHC8, PPHLN1, ADAMTS16, MYO6, AGAP1, SETX, CRYBG1, WNK1, RIMS1, PAX2, NOP53, LRIT3, RIF1, TPST2, HIF1A, ZNF148, NPLOC4, VCAN, PHETA2, KMT2C, ZNF654, INPP5J, ZNF366, MAGED1, BTBD7, IPCEF1, FLG, FBXO40, SIN3A, LCN12, ARHGAP32, MIS18BP1, LATS1, RNF180, JMJD4, FOS, NCAPD3, BLTP1
Column: bi3c00096_si_004.xlsx-A_Phage_display_results-Unnamed_2

Genes (125): DTX2, SYMPK, CACNG2, ZNF654, CNKSR3, FAM135A, USP47, QSER1, POLD2, SPEN, C2orf78, CAMK2B, ANK2, SETX, ATAT1, MIS18BP1, CREB3L1, MISP, NACC2, KMT2C, IRF1, NOP53, PRR30, PPP1R16A, NCAPD3, ZHX3, TULP4, CDC27, PKP4, ZC3H14, ZNF804A, NR4A1, TRIM24, R3HDM1, MYO6, DNAJC2, PIK3C2A, ATAD5, EPPK1, FMR1NB, TJP1, ULK1, INPP5J, FBXO40, N4BP2, SPATA31A3, LARP4, PRR23E, TBX4, POLR2A, PTPN4, ADAMTS16, ZDHHC8, MYOM2, NPLOC4, NFE2L2, ZNF366, MALRD1, SKAP1, PHF21A, AP3B2, LRIG2, ACVR1, RIF1, PAX2, HIF1AN, RASGRP4, PPP1R9A, SPATA31A1, HIF1A, ZBTB41, CGNL1, BLTP1, IPCEF1, NEUROD4, CFAP126, CRYBG1, STEAP3, PPHLN1, LRCH4, KIRREL3, SPATA31C2, FLG, USF3, SIN3A, BTBD7, LATS1, ZNF474, ARNT2, ZMAT1, RFWD3, RNF180, RUNX2, PHETA2, TFAP2D, FOS, HBP1, RBSN, SPATA31A6, MAGED1, RTP1, FBXO21, ARHGAP32, RIMS1, AGAP1, ZNF148, BOC, SQOR, PRKG2, CAMK2G, WNK1, RORA, CAMK2D, POPDC3, KIAA1549L, KIAA0586, GCM2, PRDX3, PDCD6IP, RAPH1, DENND2B, YAP1, ZNF622, CAMK2A, JMJD4
Column: bi3c00096_si_004.xlsx-B_Annotated_peptides-Unnamed_2

Genes (48): NFE2L2, MYO6, ACVR1, RORA, TBX4, RNF180, KIRREL3, MISP, RTP1, LRCH4, CAMK2B, RUNX2, HIF1AN, ADAMTS16, CDC27, ULK1, IRF1, CFAP126, FOS, PKP4, PDCD6IP, ZDHHC8, SETX, EPPK1, YAP1, SIN3A, RASGRP4, RAPH1, FLG, RIF1, WNK1, LARP4, PRDX3, LRIG2, ANK2, PPP1R9A, PAX2, LATS1, TJP1, RIMS1, HIF1A, NR4A1, PIK3C2A, NOP53, INPP5J, NEUROD4, PRKG2, ATAT1
Column: bi3c00096_si_004.xlsx-C_Ligands_with_shared_GO_terms-Unnamed_2

Genes (19): SECTM1, TNXB, MUC5B, CSH2, A2ML1, VCAN, LCN12, ANGPT4, MUC3A, TPST2, LRIT3, TNR, CSH1, CSHL1, INSL6, TTN, GH1, THSD1, ACR
Column: bi3c00096_si_004.xlsx-D_Secreted_or_lumenal_ligand-Unnamed_2

Genes (6): CD44, NHERF1, NHERF2, SELPLG, SPN, ICAM2
Column: bi3c00096.pdf-1-EBP50

Genes (11): LATS1, RDX, SELPLG, DCAF1, CD44, LATS2, MSN, SPN, NHERF2, NF2, ICAM2
Column: bi3c00096.nxml--FERM_domain_protein

Genes (23): BTBD7, TBX4, PAK6, EZR, CAMK2B, BOC, RIMS1, MSN, SACK1G, PDCD6IP, RORA, NF2, HIF1A, ICAM3, RRBP1, GCM2, ZNF622, LATS1, MISP3, NHERF1, NOP53, KIRREL3, RDX
Column: bi3c00096.nxml--gene_name

Genes (102): CTXN1, FOXJ3, PHF21A, FLG, KMT2A, HCK, JMJD4, TBX4, TTN, EIF4ENIF1, EPPK1, MAGED1, CACNG2, SIN3A, MYOM2, ABI3BP, EP400, ZNF474, CPM, ATXN2, ANGPT4, LRIT3, LARP4, BOC, HIF1A, LATS1, BLTP1, DCAF8, PRR23E, INSL6, UNC80, TPST2, POLD2, FBXO40, PCSK4, DNAJC2, POLR2A, UTRN, DNAJB4, LCN12, NFE2, MAGEC1, TJP1, GPR149, SYMPK, RIMS1, GCM2, WNK1, ZHX3, ZC3H14, IL31, QSER1, ANKRD24, CREB3L1, RORA, MISP, PCDHGB5, CDH13, TACC2, FMR1NB, NDUFV3, KIRREL3, DLGAP2, NFIX, CRYBG1, SMG6, ATOH1, ARNT2, PKP4, TTLL13, RAPH1, RFWD3, ZMAT1, ITPR1, ARHGAP32, MUC3A, ZNF622, NACC2, NR4A1, SETX, MUC5B, PLEC, KIAA1549L, BTBD7, DENND2B, DTX2, TET2, EYA2, TTC1, FOS, A2ML1, POPDC3, ASPM, PTPN4, R3HDM1, PDCD6IP, LTBP3, ZNF804A, IRF1, PDGFC, AEBP1, TBC1D22B
Column: bi3c00096_si_003.xlsx-A_Phage_display_results-Unnamed_2

Genes (109): LARP4, FOXJ3, NFE2, PCDHGA4, FLG, DLGAP2, PCDHGA8, ASPM, PTPN4, PCDHGA10, PCDHGC4, PCDHGA6, MISP, UNC80, ZMAT1, CACNG2, ARNT2, PDCD6IP, QSER1, RFWD3, BOC, WNK1, ATOH1, PCDHGA3, PCDHGA7, ANKRD24, KIAA1549L, TET2, CREB3L1, PCDHGB5, RIMS1, RAPH1, PCDHGB4, ZC3H14, TBX4, JMJD4, TACC2, DNAJC2, PCDHGB2, ITPR1, SMG6, ATXN2, ZNF474, PCDHGB1, PCSK4, PCDHGA1, SYMPK, BTBD7, NFIX, TTLL13, PCDHGA5, DTX2, GPR149, BLTP1, NDUFV3, TTC1, LATS1, CPM, HIF1A, ZNF804A, KIRREL3, TBC1D22B, DCAF8, FMR1NB, PLEC, PCDHGB7, TJP1, EYA2, POLR2A, MAGED1, PCDHGA12, EPPK1, PCDHGA2, EIF4ENIF1, PCDHGB6, EP400, HCK, DENND2B, ZHX3, PHF21A, NR4A1, RORA, PRR23E, SETX, PCDHGA9, KMT2A, PCDHGC3, PCDHGB3, ARHGAP32, PCDHGC5, IRF1, PKP4, FBXO40, CRYBG1, UTRN, NACC2, POLD2, FOS, DNAJB4, PCDHGA11, GCM2, ZNF622, R3HDM1, SIN3A, TTN, POPDC3, CTXN1, MAGEC1, MYOM2
Column: bi3c00096_si_003.xlsx-B_Annotated_peptides-Unnamed_2

Genes (30): RFWD3, UTRN, WNK1, SYMPK, ATXN2, LATS1, LARP4, SIN3A, HIF1A, EPPK1, HCK, MISP, ZNF622, FOS, SMG6, ASPM, PLEC, NR4A1, RAPH1, RIMS1, MYOM2, PKP4, TBC1D22B, IRF1, NACC2, TJP1, ZNF804A, SETX, ARHGAP32, PDCD6IP
Column: bi3c00096_si_003.xlsx-C_Ligands_with_shared_GO_terms-Unnamed_2

Genes (28): PCDHB11, PCDHB3, A2ML1, TPST2, LRIT3, PCDHB6, LTBP3, ANGPT4, ABI3BP, LCN12, PCDHB15, PCDHB4, PCDHB9, PDGFC, PCDHB14, AEBP1, PCDHB10, PCDHB13, PCDHB5, MUC3A, IL31, PCDHB8, TTN, PCDHB2, CDH13, INSL6, PCDHB16, MUC5B
Column: bi3c00096_si_003.xlsx-D_Secreted_or_lumenal_ligand-Unnamed_2

Genes (114): MISP, UNC13C, WDR70, FLG, DENND2B, LATS1, INPP5J, A2ML1, CRYBG1, ZNF622, CAVIN1, HIF1A, SETD2, RFWD3, SETX, TTN, FOXJ3, PEX14, POPDC3, BTBD7, SEPTIN1, MUC3A, FN1, BLTP1, SQOR, IL31, CEP126, ZNF638, PHF21A, PAXIP1, PDGFC, PLEKHA6, FGB, SLC12A2, ZNF804A, ARNT2, BOC, NACC2, B3GAT3, ANGPT4, UNC80, MAGED1, MUC5B, CTXN1, ZNF474, TULP4, LRCH4, CALCRL, MAGEC1, PPP1R9A, TBX4, NFATC2, BARD1, PTPN4, RNF180, JMJD4, NPHP1, DNAJC2, SCN11A, AEBP1, EPPK1, PDCD6IP, FAM135A, ZNF366, PLEC, ZC3H14, GPR132, POLD2, TPST2, TFAP2D, KIRREL3, ARHGAP32, RIMS1, SYMPK, FOS, LARP4, PKP4, PAX2, FMR1NB, RORA, RAPH1, TNXB, SIN3A, GCM2, KCNH8, ZNF148, RPS6KA4, ZMAT1, IRF1, NFIX, POLR2A, PCDHGB5, CERT1, MYOM2, TEX15, LRIT3, UTRN, OSCP1, KIAA1549L, ITPRIP, KPNA2, ZZZ3, N4BP2, HBP1, ICAM3, KMT2C, R3HDM1, ANK2, INSL6, LZTS1, ADGRL1, ZNF654, SKAP1, IRF3
Column: bi3c00096_si_002.xlsx-A_Phage_display_results-Unnamed_2

Genes (122): N4BP2, SIN3A, UTRN, SQOR, POLR2A, PCDHGA3, PCDHGA5, ZMAT1, CAMK2A, ANK2, PCDHGB4, MYOM2, ZC3H14, PHF21A, PCDHGA4, SYMPK, SETD2, NFIX, FOS, KIRREL3, PLEKHA6, EPPK1, PCDHGA11, MAGEC1, HBP1, JMJD4, BOC, FMR1NB, RNF180, INPP5J, R3HDM1, PCDHGB6, CAMK2G, RAPH1, ARHGAP32, PCDHGB3, PTPN4, LZTS1, ZNF474, MAGED1, BTBD7, KIAA1549L, IRF3, HIF1A, CAMK2B, SLC12A2, IRF1, KPNA2, ZNF148, ARNT2, TULP4, RPS6KA4, PCDHGC5, PCDHGB5, ZNF654, LARP4, NACC2, MISP, ZNF366, SCN11A, PCDHGB1, NFATC2, POPDC3, ZNF638, SETX, CEP126, PEX14, TBX4, PCDHGA7, FLG, UNC13C, PCDHGA1, POLD2, RFWD3, PCDHGA8, WDR70, PCDHGB7, CAVIN1, PKP4, ICAM3, PLEC, PCDHGB2, RORA, CALCRL, GCM2, OSCP1, NPHP1, PDCD6IP, FAM135A, BARD1, CRYBG1, TEX15, PCDHGA6, BLTP1, SKAP1, LRCH4, FOXJ3, DENND2B, PCDHGA10, ZNF622, KMT2C, CTXN1, CAMK2D, LATS1, DNAJC2, PAXIP1, GPR132, ADGRL1, ZNF804A, ZZZ3, PCDHGC4, UNC80, PAX2, PCDHGA2, PCDHGA12, PPP1R9A, ITPRIP, PCDHGC3, RIMS1, KCNH8, TFAP2D, PCDHGA9
Column: bi3c00096_si_002.xlsx-B_Annotated_peptides-Unnamed_2

Genes (79): FOS, PCDHGB1, INPP5J, NACC2, MYOM2, PCDHGA9, PCDHGB3, PCDHGA1, RNF180, ADGRL1, SLC12A2, PCDHGB6, PCDHGC4, RAPH1, PCDHGC5, BLTP1, SKAP1, PCDHGA2, PCDHGA7, HIF1A, CAMK2B, TEX15, NFATC2, OSCP1, LARP4, PKP4, PCDHGA11, IRF1, PAX2, PPP1R9A, PCDHGB7, PDCD6IP, PCDHGA4, BARD1, UNC13C, PCDHGA8, ICAM3, CAMK2D, PCDHGA6, ARHGAP32, EPPK1, ZNF622, BOC, SETX, ZNF804A, UTRN, FLG, LRCH4, PCDHGC3, CEP126, CAVIN1, SETD2, PCDHGB2, PCDHGA12, PCDHGA10, PCDHGB4, RFWD3, ANK2, PCDHGA5, RORA, PEX14, PLEC, MISP, PAXIP1, RPS6KA4, DNAJC2, CAMK2G, NPHP1, IRF3, CALCRL, PCDHGA3, LATS1, CAMK2A, KIRREL3, SIN3A, RIMS1, PCDHGB5, PTPN4, DENND2B
Column: bi3c00096_si_002.xlsx-C_Ligands_with_shared_GO_terms-Unnamed_2

Genes (16): ANGPT4, CERT1, B3GAT3, A2ML1, INSL6, LRIT3, FGB, AEBP1, TNXB, PDGFC, FN1, TTN, MUC3A, TPST2, IL31, MUC5B
Column: bi3c00096_si_002.xlsx-D_Secreted_or_lumenal_ligand-Unnamed_2

Paper: PMC10249358
